Paper: PMC9322008
Gene lists read by software from the paper's tables and supplementary files (Rummagene). Names were converted to human gene symbols, whatever the organism studied; row order is not kept.

Column: EXD-31-970-s001.docx-1-Table_S2_Primers
Caption: data of a cardiomyopathy cohort identified 11 additional carriers from 8 other families (Table **S1**)  FIGURE S1 Additional hiPSC characterization and DSP mRNA levels in hiPSC‐derived cardiomyocytes and primary keratinocytes. (A) On the left, the karyotypes from two hiPSC‐lined derived from patient III:4 are depicted, where the expression of pluripotency markers, OCT3/4 and SSEA‐4, was determined in one of these lines, using IFM staining. After differentiation to cardiomyocytes, cells express cardiac‐specific Troponin T and slow skeletal Troponin I. Scale bars upper panel =100 µm, lower panels 30 µm. (B) mRNA levels of DSP isoform‐I in patient pluripotent stem cell‐derived cardiomyocytes. 2 control donor included (n = 5), 1 patient of each genotype, derived from 2 hiPSC‐lines each (n = 5); **p < 0.01 (1‐way ANOVA, Tukey's multiple comparison compared to control cardiomyocytes). (C) mRNA levels of DSP isoform‐I or I&II combined in cultured primary keratinocytes. 2 controls (n = 5), 1 patient of each genotype (n = 6/patient); #p < 0.05 (1‐way ANOVA, Tukey's multiple comparison between compound vs. heterozygous patient keratinocytes). (D) IFM intensity of different DP antibodies, quantified at the membrane and at the cytosol. ***p < 0.05 (2‐way ANOVA, Tukey's multiple comparison between control vs. compound heterozygous patient keratinocytes). #p < 0.05 (2‐way ANOVA, Tukey's multiple comparison between compound heterozygous vs. heterozygous patient keratinocytes). Panel B is adapted from Bliley & Vermeer et al., and updated with additional patient data from a heterozygous carrier (III:4). FIGURE S2 Results from the minigene splicing assay (c.273+5G>A). (A‐B) Results from transfection of DSP wild type and variant c.273+5G>A minigene constructs into HEK293 cells showed multiple alternative splice transcripts that included: (A) a product with over 250 base pair retention of intron 2 (total) leading to longer transcripts (no new donor site predicted on HSF) and (B) a product with a 61 base pair (partial) intron 2 retention (as predicted by HSF finder with consensus value 88.05). The position at the arrows indicate the wild type and variant into the sequence. Both products were confirmed with Sanger sequencing as indicated. Note that for alternative splicing product 1 + 2, only one sequencing result is shown. Alternative splicing products 0, 3 and 5 are products present with too low concentrations for Sanger sequencing. FIGURE S3 Localization of key proteins specific for epidermal layers in ex vivo non‐palmoplantar skin biopsies. IFM of involucrin (IVL) specific for the stratum corneum, desmoglein‐1 (DG1), desmocollin‐1 (DC1) mostly expressed in the suprabasal layer, plakoglobin (PG), desmocollin‐3 (DC3), desmoglein‐3 (DG3), and intermediate filament protein keratin 14 (K14) specific for the basal layer, in ex vivo skin biopsies. Scale bars =50 µm. FIGURE S4 Desmosomal protein quantification and localization in cultured keratinocytes. (A) Total protein  [...]
Genes (14): DSC3, JUP, GAPDH, KRT1, DSC1, DSG1, PKP1, DSP, PKP2, KRT10, DSG3, DSC2, DSG2, PKP3
